Paper: PMC13780983
Gene lists read by software from the paper's tables and supplementary files (Rummagene). Names were converted to human gene symbols, whatever the organism studied; row order is not kept.

Column: v1.xml-Table_2-Gene
Genes (17): KDM4A, ATF7IP, PPP1R21, DOCK1, CWC22, NPAS3, SECISBP2L, VIT, GCFC2, KCNH5, MARCKS, RTN1, SNCA, PCDH7, LMF1, LRP1B, HNRNPD

Column: mmc1.docx-2-Genes
Genes (48): IQSEC1, ASAP1, ABI2, ABHD17C, MBIP, ALCAM, MDGA2, WSCD2, LEMD2, ADARB1, ARHGEF7, PDIA6, PCDH7, ELAPOR1, CSNK1G2, NPAS3, CADPS2, KDM4A, ANTXR2, AKAP6, MC4R, SORCS3, CADM2, TNKS, ROPN1B, DUSP6, TFAP2D, FOXP2, BMERB1, LSM6, TMEM18, KCNH5, MST1R, MEF2C, PGBD1, ZBTB35, FBXL17, OXR1, KCTD16, RAB21, SRPK2, CDH8, ADGRB2, RUNX1T1, ULK4, IGF1R, NFIB, MAD1L1

Column: mmc1.docx-3-Genes
Genes (36): LCORL, SOX5, DAPK2, SYN2, WSCD2, PRUNE1, LNPK, CCDC148, SHTN1, TRIM33, NEGR1, CTBP2, EPHA3, HTR1E, METAP1D, STK35, HIF1AN, CADM1, PCDH17, CALML6, LGR4, TAFA2, ADARB1, BSN, BMAL1, ADK, CTNNB1, PSMC3, DNER, SLC10A7, GCNT4, RNF2, MGMT, TMEM161B, PRKD1, ERBB3

Column: mmc1.docx-4-Genes
Genes (205): ZFPM2, TEX14, AKAP6, LMF1, ETV1, TTC12, RAB27B, ILRUN, SETBP1, SGCZ, LRP1B, SCN2A, DUSP26, EPHA4, BCL11A, GAPVD1, CACNA1I, TMEM18, DDHD1, DDC, FANK1, LSM4, CKB, ACAP2, NDST3, NPAS1, BACE2, HNF4G, PLCB1, PLK2, GADD45G, DUSP7, GBE1, PSMA5, IGF2BP1, VRK2, SMAD3, NCAM1, ADGRB1, SCG3, HTT, RALYL, TEAD1, PHACTR3, GNB4, CADM2, TGFBRAP1, PDE1C, CERKL, NUCKS1, EFNA5, MTCH2, RAB21, SLC44A4, TMEM198, RUNX1T1, CEP192, ARPC1A, TENM4, TAL1, KCNH5, SEMA6D, CDH9, ZMIZ2, CST7, RNF123, LRMDA, SSBP2, TMEM114, IFI30, RFTN2, THSD7B, WWP2, PREX1, JMJD1C, DHRS11, PTPRD, CCL19, HACD2, YLPM1, UBN1, LRRC55, SLC39A8, BNIP3L, NEGR1, PRKD1, CAMKMT, RBMS3, MROH5, FARP1, RPF2, SLC6A15, RTN1, ANAPC4, TFAP2D, CTNNA2, ATF7IP, GBF1, TTLL11, SP4, NAT8, NRP1, PIP5K1B, MAP3K3, SOX14, CDK11B, CYP26A1, SETD1B, HERC2, CDH4, MACROD2, ST6GAL2, ARTN, PRRC2C, SRSF6, MPHOSPH9, ZNF521, SYTL2, EFR3B, TFDP2, COL16A1, NAALAD2, LCORL, ALX3, CRIM1, CTNNB1, PRKACB, EHBP1, PRDM4, PEAK1, FKBP2, EDEM3, EIF5A2, TSNARE1, NRXN1, MC4R, SH2B1, ERBB3, ZNF567, RBMS1, NFIB, CYBC1, SHISA9, SLCO3A1, IRAK1BP1, UNC5C, H1-0, CPD, MAML3, CCDC171, PCDH17, MED27, CWH43, CDH7, TRAF3, FOXO3, KCNG1, SCAF1, KCNK3, TYW3, KCNG2, PDIA6, ATP11B, FRAT1, PRR15L, BAIAP2, RORA, PIK3R1, GRID2, MRPL1, ZNF18, CCDC85A, PPARG, MDGA2, AUTS2, ZBTB7A, LINGO1, ZFHX3, SDCCAG8, GOLGA3, PHF20, CPNE7, ARID4A, PURG, SGCD, POU6F2, PLEKHA1, KCNJ3, EXT1, EIF4E3, UNC79, TTC29, MAIP1, ADARB1, TNRC6A, CPNE3, EPHA3, SOX5, SYN2, B3GAT2, MKRN1, HTR1A, TENM2, BRWD1, RPGRIP1L

Column: mmc1.docx-5-Genes
Genes (43): ZFHX4, BUD13, ADK, SNCA, SNRNP70, NUCKS1, MCCC1, NTM, WNT3, GNA12, MAP4K4, ANKRD31, SETD5, TTC19, TYW5, RIT2, SCN2A, GNPDA2, GP2, TECPR2, LCORL, MAPK1IP1L, ADD1, RAB21, DSCAM, LAT, NTHL1, MIGA1, DYRK1A, MAP4, TAL1, ACMSD, HS6ST3, AKT3, GCKR, ABCB9, ITCH, IGSF9B, MAP3K3, HIF1AN, NFU1, KAT8, LAMA2

Column: mmc1.docx-7-Genes
Genes (204): UNCX, NRIP1, BACH2, PCNX1, UNC79, MLN, EFR3B, KCNJ3, BRWD1, CNTN4, CACNB2, RERE, RBMS1, SNCA, SEMA6D, ITCH, PLK2, NEO1, CALN1, MYBPC3, COMMD10, PDE4B, THUMPD3, PPP1R21, FGFR1, TRPM3, MEF2C, DLST, BNIPL, NCALD, SNX19, FRMD5, ZFHX3, TRPS1, ABHD17C, RAP1A, RASGRF1, HS6ST3, CNIH3, LRMDA, ABT1, RBMS3, KLC1, ST3GAL3, RABGAP1L, MDGA2, TTC12, SP4, TEX29, FAM47E, MARCHF1, CERT1, NEGR1, PCDH8, ERBB4, EIF5A2, CDH11, ABHD5, MAP2K5, DHODH, FOXP1, SNF8, ST7L, SOX5, SF3A2, ZKSCAN7, CENPA, PID1, DPYD, BBX, CDKL1, CACNA1I, PDIA6, NRXN1, TTLL11, TACC2, SLC14A2, GCFC2, INPP4B, ANO5, GALNT9, KCNG2, SPG7, EVI5, VIT, CREB1, SULF2, PTK2B, PRKD1, AIF1, MAML3, GNPDA2, IGSF9B, LRP1B, BRINP2, CLIP1, TSNARE1, ETV5, WSCD2, NOL4, RASA3, PANK1, TRAF3, SACK1B, DOCK1, POC1B, P2RX3, GALNT10, PRR20B, RBFOX1, MARCKS, YWHAB, ADGRB3, PPP1R3A, ARL14EP, PTBP2, CA8, EFNA5, CADM2, SGCZ, OLA1, MSRA, RTN1, PIGW, FHL2, NFIB, ANKS1B, CWC22, MAD1L1, PKP4, PLCD1, GOSR1, RABEP1, SECISBP2L, CACNA1C, PCCB, FARS2, SMG6, ADAM10, CDH13, ANP32B, SLC24A2, NUDCD3, BCL11A, SLC39A8, PELI2, CARD11, ZIC4, SNX32, LGSN, ZFHX4, MBNL1, RPTOR, OSBP2, BTN3A2, REEP3, MDFIC2, ZZEF1, HYAL2, ACSF3, TRDN, CXXC5, MLXIP, MROH5, ATF7IP, AKAP6, MTIF3, PCDH17, FHIT, AKT3, CSDE1, SPDYA, MAPT, TYW5, AGAP1, NRP1, BAG6, GGA3, SPHKAP, SIPA1L3, ZNF536, PRSS35, PCDH7, PPTC7, FOXO3, SUGP1, MACROD1, SLIT2, SLF2, DPP6, METAP1D, SCN1A, SLIT3, TLE4, EEF1A2, HNRNPD, PPFIA3, TMEM219, ZCCHC7, OTOL1, POTEA, RUFY1, HACE1, ELAVL4

Column: mmc1.docx-10-Gene
Genes (19): ZMIZ2, NUCKS1, LMF1, TTC12, SDCCAG8, MED27, PRDM4, ALX3, FANK1, MPHOSPH9, ARTN, RNF123, DHRS11, MTCH2, CCDC85A, CRIM1, CEP192, CCDC171, SH2B1

Column: mmc1.docx-12-Gene
Genes (15): NUDCD3, SNX19, MAP2K5, EVI5, SPG7, RERE, ARL14EP, TTC12, TEX29, PCCB, RABEP1, YWHAB, KLC1, GOSR1, ADAM10

Column: mmc1.docx-13-Gene_name
Genes (22): C1QTNF4, KAT8, RNF123, INO80E, NR1H3, GGNBP2, ATP2A1, DHRS11, INKA1, SH2B1, NDUFS3, SETD1A, RBM6, LY6G5B, BCAM, RAPSN, MST1R, UBA7, NPIPB9, LAT, MYO19, TUFM
